Paper: PMC7684928
Gene lists read by software from the paper's tables and supplementary files (Rummagene). Names were converted to human gene symbols, whatever the organism studied; row order is not kept.

Column: 40478_2020_Article_1073.nxml--Interacting_gene
Caption: Despite cognitive, motor, neuroinflammatory and neurodegenerative phenotypes in iTTBK**1**  Proteins that interact with TTBK1GABARAPGABARAPL2ITSN2PTPRKSMSXRCC6
Genes (6): ITSN2, PTPRK, GABARAP, GABARAPL2, XRCC6, SMS
